Paper: PMC8394396
Source: Rummagene, which extracts columns of genes from supplementary tables. Genes are given as human symbols even where the study used another organism, and not in the table's order.

Column: genes-12-01265.nxml--Gene
Caption: interest consisted of 7 missense mutations, 3 frameshift variants, and 1 splice acceptor variant (**Table 1**)  Variants of interest selected for further exploration on canine chromosome (CFA) 12. Odds ratio (OR) calculated for the homozygous non-reference genotype in 82 unrelated Bearded Collies (30 SLO, 52 controls). Locations are based on the CanFam3.1 reference genomeHOALTC12H6orf15ENSCAFG00000041540TCF19LTBTNXBGPSM3HLA-DQB2FGD2
Genes (6): FGD2, GPSM3, HLA-DQB2, LTB, TCF19, TNXB
